Source: Rummagene, which extracts columns of genes from supplementary tables. Genes are given as human symbols even where the study used another organism, and not in the table's order.

Genes (1275): WDR86, USP22, SUGCT, MCFD2, S100A6, NDN, FHL2, CD55, DTWD1, HOXB3, ATOX1, RCN3, BZW1, MSRB3, DLC1, HDAC2, FKBP7, CMBL, FSCN1, TPM2, CZIB, FOXP1, LMCD1, C1QTNF4, TANC2, PDGFRL, OLFML3, GPC1, PTPN13, NEK6, TMEM47, NFATC4, PTPRD, LMO7, NT5DC2, SPARCL1, TMEM158, UGDH, LPP, ARCN1, MYL6B, CHST14, BEX3, VEGFA, IRF2BPL, ECM1, IGFBP2, MTUS1, ERRFI1, CTSO, JOSD2, AP2M1, PPIB, AQP1, MPZL1, GPC6, APOL1, CHSY1, HEG1, DST, SPON2, MYOF, WWTR1, CBY1, PODN, GNG12, TXNL1, JAG1, CILP, TMEM165, MYH9, LAMP1, TIMP1, PDLIM1, CNIH1, IL13RA1, SFRP2, HSPA5, CAMLG, IRS1, NEXN, SPON1, TNFRSF12A, TNFRSF19, PCYOX1, COL5A1, AP2S1, WIPI1, HS2ST1, FOSL2, MORF4L1, ARMCX2, LAMB2, STXBP5, IFIT1, MXRA5, SLIT3, MAP1B, TTC3, ST3GAL4, HSP90B1, INAFM1, MSRB2, BPNT2, PTGR1, BNIP3, PHLDB1, ANXA6, COL8A1, TP53I13, COL6A1, TLN2, CDKL5, HACD3, NAAA, MAP4K4, SLC38A5, RPL22L1, MAP1A, EFEMP2, ID1, FZD1, ZMAT3, CTSL, ACO1, PHLDA3, COXFA4, CYSTM1, LRRC59, HOXB4, PHC2, RPS3A, C1orf198, DOCK7, COL11A1, SETD7, FBLN2, TAGLN, IGFBP7, KREMEN1, PROS1, TPST1, GALNT5, MYO1B, P3H3, TMF1, P3H4, FAP, C11orf96, TNFRSF1A, CAMK2N1, ID3, PFN2, COL8A2, EMP2, LTBP1, SH3BP4, LHFPL6, RNH1, PTK2, CLDN11, RUNX2, PMP22, SLC25A3, SEC63, COPA, RAI14, COLEC12, ANKRD28, PRSS23, IMPDH2, CANX, NAP1L1, DOCK1, RHOC, TCF12, CLEC11A, FHL1, SSR2, GSTO1, DNM1, CLIC4, PRAF2, CFAP36, RNF24, JAM2, KDELR2, PDLIM4, FLYWCH2, MMP23B, SPRED1, FAM20C, SEC24D, CREB3, PLA2R1, IFTAP, NFIX, RPS5, C1QTNF1, THBS2, PTOV1, MYL9, TCEAL7, FBN1, FSTL1, RACK1, DESI2, CPXM1, NXN, RARRES1, CNN2, DERL3, BNIP3L, CTNNAL1, PSMD8, LAMB1, CNPY2, IKBIP, SELENOF, GNA11, ITGBL1, MRPL51, OSBPL8, ZDHHC9, ABI2, SMAD5, SLC22A17, SERPINH1, CD276, SORBS2, IER3IP1, CRLS1, GASK1B, PDIA6, COPRS, ARMC9, CHST11, ACBD3, CDC42BPA, TEAD1, RNF7, VKORC1, SERF2, ROBO1, ANGPTL2, SEC11A, CEBPB, CYB5R3, PGM3, CD151, GPNMB, LIMA1, BST2, ARL2BP, LEPROT, TMED10, COL5A3, ETV1, DAAM2, KDELR1, BCAR1, C12orf57, MMP19, HES4, UCHL1, OSR2, GSTT2B, MARVELD1, EPAS1, IFI6, ASPH, APBB2, CNRIP1, AVEN, HSPA13, RAC1, MXRA7, TNFSF10, KIF5B, RFNG, CFI, RPL10A, HHIP, PTPRG, PXDN, APP, ENO1, NDUFC2, VIM, NICOL1, CMTM3, CNN3, GNAI1, TGFBI, MAN1B1, ZBTB20, YIPF3, DCN, EPDR1, SLC39A7, FKBP14, SHISA2, HOXB2, PIGT, IFT20, LXN, ZNF462, NDUFB4, TBX3, LOXL1, PYGL, RAB13, TNS2, RSAD2, KIF26B, RCN1, BICC1, ACVR1, FEZ1, BACE2, PRKRA, CLTA, GINM1, SEC13, PCGF2, BMPR2, MDFI, TUBB6, AFAP1, MEST, PCOLCE, PCNX4, RRBP1, CTNNA1, SLC12A8, TBX2, RBPMS, BDH2, SNED1, ADGRA2, ARMH4, SORBS1, TM9SF3, TSHZ3, NHERF2, CNIH4, GGT5, ARMCX3, ITGAV, IL1R1, MCRIP1, SRM, TMEM45A, TIMP3, PDIA5, ITPRIPL2, CTSF, SCARB2, BRI3, GPM6B, INSIG2, STK3, KRT10, RPL5, TNS1, ARHGEF17, JAM3, FARP1, NME4, PLOD1, SYTL2, TUBB, KCTD12, PFDN5, PAWR, ATP5MC1, TUBA1A, SPECC1, ITGA1, RCAN2, RBFOX2, ITM2B, GJA1, PTEN, ISOC2, LRRC15, BCAT1, TCEAL3, EFHC1, FN1, SRGAP1, CXCL12, MORN2, TMEM208, MLEC, LGALS1, CALM2, SH3D19, CSNK1E, RWDD1, DAP, RPS23, HILPDA, ZFPM2, S1PR3, CDKN1A, ANTXR1, PHPT1, ABHD2, ZNF703, CCPG1, PRDX2, VCAN, ILK, VDAC2, DCBLD2, ABCA1, PTTG1IP, GLIS3, FBXO17, SEC61B, TPM4, VASN, PLAU, TMEM230, SPATS2, CYBRD1, TP53I3, COPG1, TM2D2, SH3BP5, CAV1, LAPTM4A, EIF4G2, B4GALT1, EMC7, ZFYVE21, SDC2, FAM20A, THBS1, TMED2, PBX1, SRPX2, WASF2, LRP1, ITGB1, RTN4, CCNI, TCAF1, FBLN1, TMED9, SEC31A, MIB1, SEZ6L2, PDLIM3, IFT43, AHI1, EGFL6, P4HB, MYO10, SLC12A4, CLTC, VAT1, ZNF532, AP3S1, TUBB2A, PCDH18, SCG2, P4HA2, PPIC, SHC1, CDKN1C, RPL3, NUPR1, TMED7, COMT, LRPAP1, ELK1, COL4A2, CCNG2, SVIL, NUCB1, MFAP2, TWIST2, LIMS1, MAGED2, TIMM13, FRMD6, DDR2, TCEAL9, PLXNB2, SDC1, GFPT1, APCDD1, LOXL2, SDF2, UGGT2, TCF4, MICU3, YIF1A, METRN, HAS2, OSMR, NDUFS4, BASP1, PYCR1, COL1A1, YBX3, ARL2, RPL26, MRGPRF, TBCA, NPTN, FMO1, PHLDB2, CALU, SERPINF1, CD109, SBDS, CDH11, KCTD10, RARRES2, EMILIN1, ESD, P3H1, F2R, AKR1A1, KDM5B, ITGB5, TMTC3, NBDY, MRC2, DKK3, HIC1, RHOBTB3, TMEM167A, TMED3, NEGR1, TTC28, NT5E, SH3PXD2A, LMAN1, NDUFA12, COL7A1, PPIL4, SEMA3C, PRDX4, RAMP1, CDCP1, ISLR, TP53INP2, CAVIN1, LARP6, PLEKHH2, GOLT1B, GAS7, MXRA8, RPL12, LPAR1, TSLIG3A, FKBP10, NTM, THY1, MPRIP, SGIP1, PDGFC, COL5A2, RAB18, STAT2, DYNLT1, HOMER3, MIMS2, GLG1, VDAC1, LRP12, ITGA5, ISG15, SMIM3, REXO2, YAP1, LTBP4, FLNA, BOD1, ANXA2, LMNA, C5orf15, DIP2C, GOLIM4, DCBLD1, SLC39A1, PLXDC1, SERINC5, UBB, PPP1CC, CST3, RNF144A, CUTA, BACE1, SPATS2L, SSPN, MGP, EDF1, OAF, CTNNB1, PTGDS, IGFBP6, RUNX1T1, IGFBP4, EPB41L2, MEIS3, ZFHX4, CRISPLD2, TAX1BP3, HEPH, CTHRC1, NBL1, CSRP1, MEGF10, UBTD1, TFG, COX7A1, CYTH3, NOTCH3, SULF2, PLEKHA5, ZNF428, VGLL3, EID1, RPS9, CNTN1, LTBR, SELENOW, MYDGF, LAMA4, ERLEC1, DIO2, EGR1, EIF3L, PARK7, PTPN12, STRAP, UACA, CIBAR1, HTRA1, GABARAPL2, RAB32, IL6ST, SPHK1, CDK4, FCGRT, AXL, S100A13, PTPN14, TRAM2, ARL1, ERCC1, NID2, LGALS3, VAPA, LAMP2, EXTL2, NOTCH2, PSMB1, CTDSPL, FMOD, NTAN1, SEC61A1, GOLM1, PTGFRN, CKAP4, RGCC, PGAM1, ARHGAP21, IGF1R, BCAP29, PDLIM7, CASK, MORF4L2, SOCS5, TXN, FNDC1, RTL8C, DENND2B, ANXA5, FBLIM1, MAP1LC3A, SEC23A, RPL7A, FEZ2, SPTSSA, CLEC2B, SYNPO2, SURF4, MPDZ, MCC, GLIS2, CRTAP, CDC50A, MMP11, C1QTNF6, FBXL7, MT2A, UBE2E3, B4GALT2, ACTR10, MBNL2, MIF, AKR7A2, PTGIS, SSC5D, ALDH7A1, LTBP3, PLOD2, RRAS, RGS16, MRPL36, MAFB, SLC2A11, HSPG2, ANKRD50, SPTBN1, CTSB, WSB1, C1QTNF7, PLPP1, EEA1, CDK14, PARVA, GULP1, KIRREL1, AEBP1, C1R, GOLGA2, DYNLL1, COPZ2, PDZRN3, DPYSL2, TGM2, CCN1, TMEM59, ARL3, SPART, NT5C3B, WWC2, AAMDC, WASL, TMEM263, PLAUR, EEF2, MAP3K20, AIG1, MRAS, FHL3, SLC35F5, PTN, COL4A1, ATP1B3, ACTA2, BAG2, FRZB, PRKG1, EPS8, FBLN5, SAR1A, PRRX1, STEAP1, ARHGEF25, GTF2H5, IFT57, CALD1, EGLN3, ADI1, FBXO32, PRMT1, LUM, GSTM3, RRAGA, SGCB, DNAJB4, CCDC85B, HMCN1, BORCS7, UNC5B, CCN2, CTDSP2, TMEM14C, EI24, SFRP4, MARCKSL1, RASAL2, DSE, CA12, CBX1, LRRFIP2, SLC25A4, SERPINE2, FGFR1, DPCD, KDELR3, ADAMTS14, ZNF503, CSRP2, MSANTD3, SGCD, RPS18, TMEM147, NCKAP1, OAZ2, GLT8D1, SORBS3, MEIS2, ACTN1, ARF4, CTTN, GLT8D2, SPARC, RAB1A, MMP2, SERPING1, FKBP9, EDIL3, TMED1, HOXC6, COPB2, NDRG1, ZNF358, PEAK1, PAM, BMP1, ATP2B1, PPP1R14B, TJP1, ARLN, CAVIN3, NID1, SPRY1, TBC1D8B, DPYSL3, FAT1, SGCE, MAGED1, EMP1, GOLM2, MYH10, PSMB6, ZNF521, POSTN, WNT5A, UBTD2, TCTN1, TXNDC15, TMEM98, CHST15, HEXB, HDLBP, LAMC1, POGLUT3, SMARCA1, FNDC4, CTSK, HCFC1R1, PGRMC1, LRRC32, LGALS3BP, FNDC3B, CD99, MYLK, RPL6, TUSC3, FAM162A, CD248, GXYLT2, SEC61G, MMP14, SERINC1, SLC39A13, MFAP4, MRFAP1, CNP, BGN, SMTN, RAB31, FERMT2, SLC2A1, FAM3C, TENM4, COL6A3, PTS, BNC2, COL10A1, PDCD5, SYNPO, SOD3, CDK2AP1, SYDE1, SUMO2, SNX3, TSC22D1, NUCKS1, DAB2, SLC16A1, TSPAN9, PHLDA1, RND3, RUNX1, SF3B6, TRIP6, SOX4, NNMT, VSTM4, CDC42EP5, GSTA4, TSPAN5, EVI5, PLPP4, NKD2, WTIP, MYO1C, SMARCB1, PAPSS2, MT1E, MPG, FLRT2, STEAP2, ACTG1, DAD1, ARFGAP3, CFH, COL18A1, TMEM184B, DSEL, NPM1, ATXN10, COL3A1, MYO1D, MSC, ZNF469, EBPL, CD59, NFE2L1, OLFML2B, CAP2, ADM, PGM1, WLS, GOPC, COL15A1, COL12A1, FKBP11, NR2F2, PCSK5, CLMP, GRP, MYL6, ST13, LAMTOR5, DPT, RCAN1, DUSP14, REEP3, HDGFL3, PRDX6, ADAM12, MFAP5, ITGA11, KANK2, TENM3, PRNP, NCOR2, ATP6AP2, CPQ, COBLL1, PSD3, VEGFB, F13A1, ABL2, SNX9, PDGFRB, PDIA3, AKT3, EDNRA, BMP4, MICOS10, MARCKS, SNTB2, DYNLT3, IGFBP3, PPP2CB, RYK, PLAT, GPX8, OS9, QKI, ABL1, ITSN1, SH3PXD2B, EPHX1, LOX, PDLIM2, ADGRL2, PKD2, KIAA1217, RAB2A, DZIP1, GUCY1A1, TPM1, SEMA5A, CADM1, PALLD, GAS1, COL1A2, FILIP1L, SIPA1L2, RCN2, FSTL3, MME, SRPX, MANF, NR2F1, FTH1, PLD3, CALR, RIN2, CPXM2, NACA, SLC44A1, SPAG9, CD63, CCDC71L, NRP1, RPL10, PTMS, TCEAL4, DYNC1LI2, CTSZ, GSN, MINDY2, COL27A1, SLC25A6, NME3, ENG, C1S, NREP, PEBP1, SMOC2, PLIN3, JCAD, MFGE8, PRRX2, TIMP2, ATP2A2, SELENOM, IGFBP5, TRAM1, ZEB1, FAM229B, RBP1, CAV2, ENAH, COL6A2, ADH5, KCNE4, PCDH7, HSBP1, PRICKLE1, HOPX, CHPF, ANTXR2, PKIG, IFI27L2, TLN1, SNAI2, SULF1, SERPINE1, IFITM3, NUAK1, TMEM176B, CUEDC2, GNG11, SRP14, RABAC1, SLC25A37, MGAT1, FDXR, SCOC, TGFB1I1, C5orf24, PLPPR2, DSTN, SPIN1, NIBAN2, PLPP3, FGD6, MYO6, HEBP1, ANAPC11, CERCAM, SKP1, ROR2, SQSTM1, ASAP1, RPS2, PPP1R14A, VMP1, TDO2, VPS25, SLC16A3, EXT2, RPN2, PRRC1, VAMP5, NME1, BTF3, GNB4, PTK7, ROCK2, AKAP12, LRP3, TPBG, HOOK3, ADAMTS2, H1-0, TPST2, PLOD3, CHN1, COL16A1, FXYD6, GLI3, PLXDC2, ANO6, TMEM132A, FAM114A1, PARD3, VCL, EHD2, ALDH18A1, YWHAQ, TWIST1, CHD9, VGLL4, IRX3, SPSB1, SNX7, S100A16, APLP2, CREB3L1, OSBPL1A, CCDC80, CAPZB, TSPAN3, PDPN, GRHPR, PPFIBP1, PLXNA1, SWI5, ISM1, TMEM176A, CISD1, DBN1, RTRAF, CPE, GUCY1B1, AMOTL1, IRAG1, GPX7, TANC1, KDSR, SAT2, NFIC, NAV1, NET1, TSPAN4, EIF4E2, MAP4K5, RPL15, PLAGL1, RPS7, LAMP5, MAN1A1, KIF13A, CNOT12, RHEB, ZCCHC24, SCG5, MGST3, TCEAL8, MDK, ENC1, TUSC1, RASSF8, ARMCX1, IFI27, RAB34, OLFML1, OAT, BAD, PDLIM5, IPO5, SLIT2, KIFAP3, NCS1, MYADM, MAP9, NENF, LTBP2, ALDOA, PDGFRA, P4HA1, CHRNA1, CNPY4, SERINC2, PSMB5, COL14A1, SLC39A14, CDC42EP1, RPS4X, TSHZ2, DAG1, AK1, METTL26, FIBIN, GJB2, ARPC1A, LDHA, GAA, PODNL1, PLS3, RPS27L, CHID1, INHBA, MICAL2, GALNT1, CMTM8, TNFAIP6, PMEPA1, RGS3, HOXB5, LDB2, HTRA3, COPS8, EVA1B, PGK1, PKM, NECTIN2, SLC39A6, RRM2B, TWSG1, PRELP, TSKU, RPLP0, GAS6, SMYD3, NUCB2, OSTC, ERO1A, NRP2, MRPL27, DDOST, VCAM1, SEC62, EEF1A1, CD81, SLC2A10, C1orf122, CAMSAP2, EPHB3, ADAMTS12, AOPEP, RBMS3, CCND1, DNAJC3, MICOS13, ANPEP, SSR3, PLEKHA4
Column: medi-103-e37783-s002.xlsx-04_cellMarkers-Unnamed_5

Paper: PMC11030012
